Paper: PMC8163801
Source: Rummagene, which extracts columns of genes from supplementary tables. Genes are given as human symbols even where the study used another organism, and not in the table's order.

Column: 41398_2021_Article_1460.nxml--Sample_ID
Caption: with PEN-SCZ with pentosidine plasma levels higher than 100 ng/mL in this study (Table **2**)  Copy number variable miRNAs in schizophrenia patients with accumulation of pentosidineCACNA1CComplexin 1, also known as synaphin 2G6PCGSRSHANK2TXNL1
Genes (10): SNAP29 PYCR1 FXN MDGA1 HS6ST1 PAX6 PCDHB14 ATCAY GRIN2B DRD2

Column: 41398_2021_Article_1460.nxml--Main_target_genes
Genes (5): TXNL1 CACNA1C SHANK2 GSR G6PC1

Column: 41398_2021_1460_MOESM1_ESM.docx-3-3
Caption: power to detect significant CNV-miRNAs with an OR of 5.0 was 0.638 (Supplementary Table **S1**)  Supplemental Material
Genes (16): TNRC6B PLXNA4 EDA2R HIC1 ATPAF1 RASGRP3 NOA1 DUSP23 GINS2 PRX SMCR8 LY6G6C NUCB2 MYCT1 CLEC4E FBXO10

Column: 41398_2021_1460_MOESM1_ESM.docx-4-Gene_Symbol
Caption: power to detect significant CNV-miRNAs with an OR of 5.0 was 0.638 (Supplementary Table **S1**)  Supplemental Material
Genes (503): XPOT S1PR3 AOPEP NPC1L1 MAL2 PPP1R3B ISG20L2 SELENOT PLAG1 APOM KCNK10 GRIN2B ARL8A LIAS CHCHD10 TNFAIP1 TCN2 LSM12 RAP1A EIF5 SLC47A1 HOOK3 SMOC2 PKD1 SESTD1 REEP3 E2F6 SCD ZBTB3 EFTUD2 TSPYL1 MAN1A2 RABGAP1L PLEKHA6 NFASC XRN1 CFAP97D1 HCFC2 STK25 IGF2BP3 ZNF519 HNRNPA0 SLC5A8 DCUN1D2 IFT38 SUGT1 FFAR4 WASF2 ORAI2 ZNF584 PCSK1 NPHS1 SMAD7 TIRAP RASGRP3 HMGN2 STOML1 NELL1 TULP4 E2F3 SLC28A1 ZBTB8B TIMM29 PIGO ZNF451 RBM12 HEXA NIPAL2 POLR1B FOXG1 ENSA RAB27A BBC3 ATXN2L KIF1C SLC44A1 ABI3BP EPO UBE2D3 MFSD11 ATPAF1 BCAT1 P2RX7 ZNF662 KCNK5 PIGA HNRNPH3 TNRC6C SCG5 NICN1 TNRC6B ZNF43 GALNT11 F2RL1 CPLX1 FLVCR1 DHTKD1 DMAC1 WDHD1 TTC4 CACNB2 TRIP11 CES3 MELK HOXA7 RBMX HOMER1 APEX2 AREL1 IL23R ITIH5 VAV2 TTC9C SDAD1 WDR12 SPRY4 DEGS1 SOCS7 SAR1A CHAC2 AVL9 PDE6A MAP3K9 DTD2 LY6G6C GLG1 ZNF124 BAG5 NAA15 TMOD2 EXTL3 TNFSF15 TRIM71 PDE7A ANKFY1 TACC1 MUC15 LRRC58 ZNF431 APOBEC3A VANGL2 KCNG3 WDR33 ARL10 LAD1 RNF11 TXNL1 ANKRD52 KCNMB1 JRKL IFNLR1 NOA1 EIF4G1 NUBPL GTF2A1 ZNF430 CD96 DNAAF10 CDC123 MYPN CHST12 HFE PAQR5 FUT2 SNX2 DARS2 TGFBR1 GALNT13 CLN8 RAB11B HS6ST1 DHX15 SAPCD2 ATXN3 TBL1XR1 PTMA MICOS10-NBL1 POLM FBXO10 CEP350 G6PC1 CLEC4E NBL1 ATP11A POTEM SPNS1 EMP2 VPS51 PER1 SLC35F6 TENT5A NUP205 SLCO2B1 SNRPD1 PPP3CB CEACAM19 JPH2 IRF1 SATB1 RBM14 SPC24 SNAP29 MSN ROCK2 NHLRC4 PEX16 AFF4 HILPDA SLC1A5 PLCB1 CACNA1C CHCHD5 ATCAY ARID5B AGO3 RASL10B KLHL11 PRRC2B PHLDA3 MAT1A RELA CHST6 TG JAM3 SP1 FAM9B ABLIM3 CCDC30 RBBP4 ZNF347 ZNF426 RNF115 LRRC27 PARD6B RAB11FIP1 H3-3B FOLR1 SMC4 IL5RA EIF4EBP2 TBC1D7 GHITM ENPP1 TMEM209 ERC1 UBN2 RBL1 GATAD1 CD86 DCP2 FPR2 MDGA1 TLR6 GSR CPSF2 COX8A BICD2 RYK SLC30A5 UGT3A1 GINS2 TOX4 KIAA1549 ZNF257 DMRTC1 TTC31 ZNF324B GLTP ZFAND4 RESF1 DUSP23 PML SDC2 ASXL2 TSLP NBEAL1 TMEM154 ZDHHC8 RIMKLB VPS26A USP9X CNTROB DMRTC1B ATP8B2 CCER1 SLC15A2 MAN2A2 ZNF554 ZBTB43 PTPA PTPRB MSANTD3 PUS10 YIPF4 TLN1 CNBP TRPV2 RTN2 LOXL1 POLR3G EIF2A KCNJ16 EEF1A1 LIPG CAMTA2 PLXNA4 MRPL49 SMCR8 MAPKAPK2 KLF6 ZNF34 SETD1B CLMN ATP6V0E1 DDTL FGF7 LACTB ALDOA PAX6 FBLIM1 TNS4 PCDHB14 SHANK2 HIF1AN MAFK KLHDC8A ZNF318 KMT2D BRSK2 HIC1 ZNF26 RTP1 RPL22 MYCT1 KLHDC4 BRAP TVP23C IL2RB CCDC141 TRIM72 PLEKHG5 CDH11 LHFPL4 HMGA1 KDM8 TIMM50 TMEM120B TADA2B PPIF CYP20A1 TNPO1 CMBL ZNF107 ESYT2 SLC26A7 CACNG8 C3orf38 HAS2 ABL1 PKHD1 PYCR1 DHX40 SVEP1 AP1G1 C2orf72 TMCC1 TM9SF3 CCND1 VPS4A ELAVL3 MLPH XIAP SEC24D TES CDH7 YPEL1 CBX6 BORCS5 NUMA1 NEGR1 GIGYF2 PPIL6 HLCS DYNLL2 U2SURP F2R NACC1 ARPC2 MB21D2 EDA2R FADS1 DIS3 ZNF724 ZBTB22 DIPK2A METTL14 GPRC5B MFAP5 HSP90AB1 ALDH2 SRP54 FIBCD1 MELTF MCFD2 PLEKHA2 LIMD1 ARHGAP31 STC2 NWD1 TPD52L2 PTPN7 ITPRIPL2 MPPE1 YIF1B BCLAF3 BIRC6 ZNF878 CHERP TLK2 ZSCAN2 EMX2 EFCAB11 ZFP91 CCNG1 CCDC69 HAUS3 PBOV1 GBP4 CANX PRX PRR15L ARHGEF39 ZNF469 HPSE TXNDC16 COL14A1 CYTIP ACKR2 PIAS4 NPTX2 MMP24 ZNF576 NUCKS1 MRPS10 DBNDD1 ZNF708 ZNF273 POLR3A ZNF84 NCKIPSD SENP6 ZBTB24 IGSF9 RNF19B SWSAP1 ELFN2 SBSPON ADGRD1 RTL10 ADGRG1 PDLIM3 OPA3 STK11 NUCB2 CEP120 HIP1 TVP23B ACP3 ASB8 AS3MT RUSF1 YOD1 S1PR2 MAP3K2 C19orf47 MAP2K4 ATP6V1D HOXD9 CENPI TMUB1 MBOAT2 NUP98 SELENOS LYZ FXN FAM20B LZTR1 SUV39H2 CYSTM1 SCRT2 NCMAP SHOC2 RBPJ ABHD15 IVD COA8 CRK CWF19L1 HIVEP3 VDAC3 SDF4 KLHL15 SRPK1
